Gene lists read by software from the paper's tables and supplementary files (Rummagene). Names were converted to human gene symbols, whatever the organism studied; row order is not kept.

Genes (2430): GDF10 PLXNB1 HLA-DRB1 GPX3 SLC12A9 PTPRF OXSR1 CCL4 GRIK3 GPD2 OMG HIPK3 CTSE TNFRSF10B SLC2A4 PNP PTPN22 VRK1 CLU RNASET2 SMPDL3A RHD ERN1 ADAM28 CYP24A1 SLC40A1 CD177 DBH LARS1 EIF2AK3 OAS1 PTPRB TBXA2R CAMKK1 DEFA3 GPC1 ITPR1 F10 MLYCD ADH5 LACTB CCL5 PRF1 ABCA7 RELA CDK13 NAMPT SIRT2 PDCD1LG2 KLHL5 RORC ADAM17 FASLG ABCA2 NECTIN1 RIPK3 LPAR3 CTSA GART RNASE2 JAG1 KLHL30 PSMB1 PPIG TUBD1 FAM20C C5AR1 ABCC3 CBR1 CCL2 ATP1B1 HTRA3 CGREF1 NEK7 EMILIN2 CDH13 RPS6KL1 SULT1A1 ATF1 SPP1 FZD3 DCPS CASP7 PDE6B ACVR1B ALDH1B1 COL4A1 SIGLEC5 PLK2 CACNA2D3 SEMA3C NBL1 PLAU EMC10 PAK1 IFNAR2 IL7 NPC1 CETP KL XYLT1 BLM NFKB1 P3H1 FCRLA GABBR1 CYP2R1 RTN4RL1 LPAR6 SPOCK2 RYR1 IGFBP6 LAP3 OXER1 MINPP1 SLC28A3 TESK1 ITGB3 HRH1 MAP3K6 ANXA2 TM4SF1 IL2RB ZAP70 C6orf120 CHUK UGT8 ACTN4 GFPT1 GHRL RAMP1 TTK SLC5A6 CCR7 ITGA7 TNK1 SCN9A CD1C GNRH1 LAMC1 CISD1 TF FOS CD109 BSG SGK1 SLC6A13 GPR85 CNR2 SFTPD ADAM9 ELOVL6 PDGFC MAP2K5 BMP2K H3C4 CCR6 SULT1A2 HPGDS NELL2 GZMB DMPK VAMP1 BTNL8 HDGF KCNE1 MCOLN3 POGLUT1 KIR2DL3 LYG1 CD53 FLT3 PSMA7 SERPINF1 TPH1 CSF2RB EP300 SRD5A3 MMRN1 CSF1 SAMD1 MAP3K12 PIGF CX3CR1 IGF1R LPAR2 SLC5A10 LILRA1 AQP1 IL7R RPN2 IGFBP4 APEX1 PLA2G12A KCNA2 CFD CELA1 IL15RA SCN4A BTN3A3 TRPV3 NR6A1 ADAMTS13 CTSW AURKB CHIT1 TMIGD2 IL17RE CA2 HPX SLC22A16 CACNA1H PRPF4 H6PD PMEL PLA2G7 MAPK13 ABCG1 KLHL12 SCN5A CDK3 COL6A3 SIK2 TSPEAR IL31RA PDE2A PDE3B ABCA1 MADCAM1 LTA4H PODN EDEM2 UTS2 CHRNE TUBA1A GSR PRSS3 C4A GPR17 PRKCB ARNT CD27 HDAC11 TGM1 ICAM1 SLC12A1 SPINT1 BIRC5 LGMN GSTM2 BMP6 PPP1CA S100B MARK3 CD302 GFM1 KCNQ1 TP53 CD160 GGCX TAPBPL SERPINC1 EDN3 AKT1 TLR1 COL9A2 BAD CYP2D6 AKR1A1 PLIN2 HIF1A GPLD1 EIF2AK2 IL10 VPREB1 POLE F2R MYO3B HSD17B3 SPEG CD3G PIK3R1 ASGR1 EPHX2 GGH ALOX5 CPT1B FCN1 CST7 LIPA TNFRSF18 EPHX1 HPSE CLCF1 PIK3R4 PRSS53 FCRL6 IGLL5 KLHL21 MAPK14 BICD1 PTPRJ GPR3 CDC42BPB NAE1 P2RX5 PDE5A CBLN3 CCNH H3-3B FLT4 KBTBD11 GANAB GFER ADAMTS6 EMID1 PTGFR BTN3A1 CHRNA2 COL11A2 ST14 TRPV1 NT5E RBBP9 GALNT1 CHADL BST2 EFNA5 TESK2 CALCRL PAOX ADAM8 SHISA2 SIRT3 RPS6KA4 SOD2 PIK3C2A METAP1 C2 DHFR2 LNPEP CDA TPSAB1 MARK4 EHMT2 FES MANF HSD17B14 FGFRL1 INSL3 DAGLB SIGMAR1 RPS6KA1 TUBE1 NEGR1 PRKCZ IL12RB2 S1PR1 KLHL8 TUBB6 IL6R PSMB3 BOLA1 AKR1C2 LAIR2 ISG15 KCNA6 GPR146 ALDH3A2 PIN1 PSAP SMC3 IL10RA COL19A1 CAMK2D DPYD LDLR NMUR1 IL16 CCNB1 PREP TNFSF12 ADGRG3 UPP1 IGSF8 UPK3A PTPN13 PTPRA TRIO ALDH5A1 KEAP1 CYP21A2 SCG5 PLTP CLCN3 NLGN2 GPM6A RNPEP PTPRG SOAT1 ACP6 PGLYRP1 GAS6 PYGL PDF PTPN7 ST6GAL1 PCSK5 SLC18A2 EFNA1 ACVR1C CD300E CCL25 BRAF LRRN3 EXTL2 ATP2B2 EDN1 LDHB ABCB1 CCL28 EGFL8 ADGRE2 PPID CD9 CAMK4 GALE GSS PTP4A2 BMP8B CD180 STK33 KCNJ2 SAE1 CCNE2 CD81 PPOX CALU FYN MAP4K5 DUSP3 PPIB CLK4 MINK1 HLA-DPB1 GRK5 DHODH PLAA ST3GAL2 KLRK1 STAT5B PTH2R MLX FBP1 ERP29 SLC9A1 PSMB11 BPNT1 MGST2 HSP90B1 FCGR3B CARM1 IL40 MGMT FCGRT PARP4 TNKS FCAR UGT2B28 HSPH1 HLA-G CYSLTR2 PSMB6 LSS CCR3 SLC22A4 USP47 FSTL4 PON2 MAPK3 THNSL2 CD300LB LEPR TPCN2 CHL1 VMO1 GZMK CDK12 CDH2 CD93 CYP51A1 PDCD1 PTGDR2 MME PASK RECQL DHRS7 CTSD SLC19A1 FFAR2 KYNU BCL2A1 HLA-DOB BTD GPX2 TEK ULK4 BIRC2 NETO2 TACR2 WNT5B FNTA MUC16 PLCG2 NQO1 SIGLEC10 DHRS1 CYP4F12 OGA P2RX4 ROCK1 APH1B CALM3 NRP1 DNASE1 DHRS9 TNXB SPN DHRS4L2 TLR3 P4HA1 RSPO4 UQCC3 DEAF1 ITGA5 COQ8B PEAK1 NMT1 LYZ CD84 ABI3BP ADORA1 PRKAA1 ALDH8A1 SPOCK1 CD300C PPIL2 PDE8B S100A13 LDHA SRPK2 RNASE3 LMTK1 HLA-DRA CYP4V2 CATSPER1 MAP3K7 DPP8 CYP2E1 CLSTN1 ACLY TFRC EEF2 ACVR1 PDE4B ADAM12 ANPEP NUCB1 BRCA1 STK32C PDE7B SLCO4C1 FPR1 TMED1 SOD1 ICMT TULP3 PXDNL MGP NTSR1 GSTA4 FAM20A ACACB RNLS ABCC10 PIK3CA CILP LGALS9 TSHR WNK1 GPR171 PI16 ABCA3 FFAR3 LOXL3 UTS2B LEFTY1 PLA2G4A GPA33 STK24 APOM CDC25A LRRN1 IGFBP2 STK40 CNGA1 PDE6H NUCB2 GSTM1 DST PRKG2 RRM1 SSTR3 KIR3DL1 SLC22A14 HLA-DQA2 EIF4E UGGT1 LPL SLC11A2 ATP7B CD58 MATK MKNK2 TEX101 ACKR3 ESAM MDM2 PRKCQ CD164L2 STK38L CSF1R FCRL1 PSMB7 GP5 GRK7 P2RY12 FPR2 PRSS22 IFITM1 TNFRSF1B H4C5 KALRN RARB MSLN CCR8 ITGB7 IMPDH1 XBP1 SLC29A2 SCGB3A1 FAS SLC29A3 F13A1 REG4 ADAMTS10 CD6 C1QA IL1RN CELSR1 OPN3 NEK4 KLKB1 ALDH4A1 ABHD16A IFNGR2 ATP2C2 PDE9A CAPZA2 HSPA1B ERBB3 SRPK1 NKTR NGFR STK32B UBA2 COCH NAAA HMGCR VIPR2 MMP11 PIGK VWF RANBP2 RIPK2 COLQ PTPRS PEPD ACTN1 CD37 ICOS GSTM5 CCR1 BRD2 ACACA CACNA2D2 VCL GPNMB CPA3 UHMK1 HNRNPA1 CDK18 TUBA4A NENF BMPR2 ESRRA EPOR KLK1 VSIR RYR2 KCNQ4 TOP2B LRPAP1 FAM3C HP MERTK FBLN5 HLA-DRB5 SCNN1D TDP1 LTA CXCL6 CALM2 MAP3K2 IMPA1 SLC29A1 IL4R ATP1A4 ADORA2A APP NCR1 PTGER4 FCGR2A VIPR1 PIP5K1C TECTA TNFRSF25 DCLK2 LPAR1 MC1R COL1A1 PVR AKR1C1 EHMT1 PRKCA KLHL2 CAPN1 PDGFB PARP2 MAP4K1 KLHL33 PIK3CG FXYD2 ACKR1 CHRNA10 CSNK1E HAPLN3 GPR18 TRPV6 ADGRG1 PSMB10 ANGPT1 EPHB6 LILRA6 MAP2K3 CCR9 TTN FGFBP3 TSG101 FASN IGFBP7 TNFRSF8 CXCR1 GIPR ITM2B ECE1 PXDN PTP4A1 RORA TRPC1 RASGRP3 KCNN3 WNT3 CD47 KDM1B TNIK SBK1 TNFAIP2 POLD1 SNAP29 F7 LILRB1 LRRC17 EPDR1 GUCY1A1 HSD17B7 GAA NR2F6 SLC44A1 CRISPLD2 TRPM4 CACNA1A FCER1A PPIA PIGT SENP6 HFE TNK2 IGLL1 IL12A SCP2 SIRPB1 MST1 LCAT KIF11 MGST3 ALDH1A2 TSSK4 GSTO2 PKD2L1 IKBKB TRPM7 GPR55 QDPR MAP3K8 RIOK3 ATP1B2 LOX CD274 SLC1A3 ADAM23 LTF RAF1 GZMA CCR5 LINGO2 LGALS8 CYP27A1 FOLR2 PINK1 TBXAS1 TAC4 CPM SERPINB6 KISS1R EPHA4 COL8A2 LTBP4 BRSK2 PRP4K RRM2B WNT11 TULP2 NOS3 LMTK2 GUCY2C JAM3 PLAT C4BPA EVI2B C3 LEP MMP14 TOP1MT METRN SLC24A1 CD40 DERL1 ACVRL1 IVNS1ABP TUBA1B PDZD2 KLHL27 CDK14 ALOX15B C1QB NRBP1 AXL TLR10 DRD4 SGK3 GSTZ1 IL18BP GPER1 DKK2 S1PR5 CD8B BST1 KCNJ11 MAPKAPK5 CXCR6 LILRA5 SUMF1 FCGR2B TRPC3 ITGAL TGM3 RETN PDE4D LMTK3 GALNS SIAE GRK4 DAG1 TGFB3 CRIM1 DCK PROC FARS2 PPIL3 NPTX2 SLC7A8 MRGPRE DPEP3 PTAFR GPR27 B2M LY96 SELPLG GDF15 SEMA3A SERPINB1 SPACA3 WNT7A NQO2 CPA5 AKT2 BCL2L2 CPT1A GNAS FCGBP SDC4 CDK4 PPIE BLK ADAM10 PRB3 NCSTN FCRL2 SLC6A9 ERBB2 STX1A RTN3 CNP MSR1 PDIA6 PSMB5 PLA2G4B CTDSP1 CD52 CLEC11A SELENOS C8G PPIL6 NODAL XCL2 OLFML2B CKLF DPP9 NCR3 ALPL PTK7 APAF1 ANKK1 PKN1 GPR68 NAGA CD36 LTB4R LTBP2 S100A9 ADORA3 LTB4R2 CD200R1 APOL1 IL1R2 MAP3K9 SLC22A3 MCOLN2 CRELD2 CCNT1 HMOX1 NAGLU KDSR KLHL32 CXCL9 TLR2 CASP2 PTPN11 LAMC3 ALDH2 ITGA3 KLHL17 CA8 P2RX7 H3C6 OLR1 ITIH2 EGLN3 NR1D1 TNF CATSPER2 IL24 TAS1R3 WDR1 AGGF1 MELTF WFIKKN1 ITGAV SPARC GDF11 ORM2 GLUL OLFML1 SCARB1 HLA-C IL17RA MMP17 AGA CD48 ATRAID CD1E SLC7A7 SGSH TUBB2A CCR2 CSNK2A2 GPX7 ABCA13 LAMB3 HLCS BMP1 PF4 TUFT1 PLEK YES1 ADAMTS1 FCGR2C SLAMF7 SNCA TRPM2 PGLYRP2 ODC1 NCOA3 TTBK2 SLC12A4 CPAMD8 YARS1 MAP3K1 RTN4 SF3B3 LYN CES4A GNLY MGST1 FST ADA2 PRNP RGS12 HSD3B7 BACE1 TLR6 ATRN FGF2 CD300LD KLHL18 MKNK1 XCR1 STK17A PCSK7 TPO KLHL3 SLC6A19 ERO1A CTSK GPR160 ESM1 CD38 CDKL1 KCNN4 SERPINB10 FNDC5 NEK8 F2RL3 PTGER2 OVCH1 CD70 PRR4 MMEL1 IGF2 ENTPD1 GPR75 CLEC10A CDK11B TAB1 RLN1 UGCG CNR1 MPZL3 NUP210 IFI30 ST3GAL4 H1-2 PCOLCE2 SCPEP1 VCP ICAM2 GGT5 NR3C1 P2RX1 JAK2 GPX4 COL5A2 S1PR4 SORD TXK SIK3 CACNA1E TNFRSF19 LGALS1 SOAT2 MANBA ABCG2 SCD IL18RAP GRIK1 PIK3CB SRM LILRA3 IK COXFA4 TGFBI GPI IRAK4 MIF NAALAD2 ADA SLC22A31 EIF4H PDE6C PTK6 PPWD1 SMG1 ACVR2B THBS4 PRKD3 THRB ADK KLHL24 DDR1 TNFRSF13B NEK1 SCNN1A MAPK6 CAPN2 CST3 OVGP1 NCAM1 KIR2DL4 TMEM123 DHRS7B ITIH3 FGL2 GPR42 FURIN PRKD2 STK4 CASP1 PLD2 CAMK2G BMP8A IL34 EBPL STAT6 RYK TNFRSF17 ATP2C1 ICAM3 CD82 KMO PLK3 CNGA4 ADAMTSL4 ABL1 GYPC PRMT3 SPHK1 KLHL36 HEBP1 ALDH6A1 IFNL1 SNAP23 ATP1B3 ICOSLG ATR KCNS1 UGT2B17 LRRC4 CAT ATM CD63 GALK1 PPAT RPN1 SLC47A1 FMO4 CA4 PRSS36 ADRB1 DDO MMP25 TNFRSF1A ITGA9 CHRNB1 LGR4 CD7 STK39 QSOX1 CD59 COL5A3 NTN1 KLHL22 ITGA10 MAPK9 CDCP1 ALDH7A1 RIPK1 RPS6KA5 GMNN KLHL25 GPR19 SERPINI1 PHKG1 PPT1 DAPK1 MMP9 ITGB1 TSSK6 MMP1 TGFB2 TXN DHRS3 CA14 DNMT1 CDC42BPG PAK4 PPARG GRK6 VSTM1 DGAT1 GPR153 LATS2 PARP1 ADAMTS8 IL11RA CD300LF LY86 KCNK5 CR1 NUAK1 CCR4 SULT1B1 FLRT1 SLC1A7 TRPM6 CFH GH1 GSTM3 ENDOU RTN4R ENPP3 PROCR PIK3IP1 EPHB4 MARK2 NECTIN3 ALDH1A1 PTGS2 CXCL10 NR1H3 VAMP8 RLN2 NMB ATP2A2 ME1 PLGLB1 STK3 CACNB4 CDK2 LTBR ABL2 FN1 TNFRSF13C TNFRSF11A PDIA3 MAP3K5 RAMP3 GSTK1 NEK11 CCL4L1 SECTM1 RARG SCN3A ABCC1 ARSG AOAH CA13 PTGS1 IL23A CD33 GALNT2 IL18R1 KLHL29 PPM1B BTLA VIT COL4A3 VIM PIK3C3 CXCR2 DGCR6 KLF5 CD247 GSTCD ENTPD6 CYB5D2 CACNG8 FKBP11 GAPDH COL13A1 ABCC5 CACNA1C GPR83 PKD2 ITGAX LIPN KCNA3 GRIN3B TGM2 NEK6 CXCL1 ST3GAL1 CDK19 CDC42 SMPD1 GPR161 SERPINB2 VEGFB CD46 PIM3 NR1I3 CRHR2 SCN2B EPAS1 LILRB2 LTBP3 GAK KBTBD8 IRAK3 HDAC7 HSPA5 PRCP ESR1 NR3C2 DHRS13 ADAMTS17 TLR9 HRH4 SELL IGFALS CTSG PRKCE INSR KBTBD2 JAM2 RXFP2 CILK1 BCL2L1 SLC9A3 IL1RAP CSNK2A1 FAT4 DLK1 H1-4 CSNK1G3 SLC27A1 NID2 CLCN1 HTR3A COL27A1 GZMM PPP5C SIGLEC12 ATG4B JAK1 HDAC4 MAP2K1 GPR84 PGF RARA PDE1B SLK CD68 SLC4A1 TMED10 ACE MPO APOBEC3A SENP7 GSTT1 ROCK2 SIDT2 ADM2 FCRL3 IL4I1 GRIN2D F11R PLOD1 DMKN ATG4C KCNH2 OPRL1 SEMA4B CRISP3 CSK NFKBIA RPS6KB2 ADRA2A POMC ITGB5 SLC6A16 S1PR3 NOD2 SIRPA CYP2S1 LYPD5 ITLN1 SLC67A1 ECRG4 SPON2 MR1 SLAMF1 DHFR TNFRSF9 SLCO5A1 TNFSF10 GSK3B ACVR2A LOXL2 KCNQ5 DNAJB11 SMPDL3B GREM2 DPEP2 CACNB3 LMNA FGFR4 FPGS BMPR1A NID1 PTPRC FBLN2 ADAMTS4 DAPK3 KBTBD7 PSMB8 IFNGR1 GABRD NR1H2 FBN1 GFOD2 SLC6A20 FKRP TOR2A ENHO TUBA1C FKBP9 PHOSPHO1 FAAH CYP26B1 EIF4A1 LIMK1 SLAMF8 PAM CPT2 TPCN1 MFGE8 HDAC1 PSMB9 SIK1 TUBB1 F12 TFPI GZMH MS4A1 HSPB1 MPZ WEE1 TYK2 CLEC3B PCYOX1 PPP3CA P2RY6 NCOR2 MAP3K14 SFRP2 COL6A2 SPINT2 GPR183 POR SFRP5 GPR15 DNMT3A LRRK1 GLIPR1L1 SCN8A MAST3 PTPN12 TAOK3 MAPK11 P2RY2 VAMP2 GPX1 ANTXR2 AURKA SFTPB ITGB2 CAPZA1 ALDH3B1 LIPM H3-3A S100A12 LIG1 BRD3 PIP5K1A TKT OBSCN SLAMF6 RIOK2 ASIC3 CBR3 NOD1 B4GALT1 NTNG1 CALM1 CDK6 ITGA1 THBS1 PRRT3 PHKG2 PSEN1 TMED9 AIMP1 TUBB2B CD8A REV3L TK1 RIPK4 NUAK2 PTGDS KLK14 GDF7 HKDC1 SLC5A3 PTX3 CXCL5 TEX14 FUCA2 TAC3 VEGFA HIPK2 H4C16 METAP2 CXCL16 VRK2 LY9 AMH SPX COL10A1 COL4A2 AMY2B CPQ TRIB3 DAPK2 COL9A3 AKR1C3 MAP3K4 LIPE TLR5 FSTL1 SLC2A5 SCD5 IL15 CASP8 CD4 HDAC3 TBK1 KLHL26 BACE2 PRKCSH HNMT KCNB1 FBLN7 FDPS C4BPB PDE6G STK10 KCNH3 RELT ABCC6 SLC3A2 UMPS ATP2A3 BOLA3 VCAM1 GYPB SLC22A5 AKT3 LRP8 ITGAM NOS2 KSR1 APOBEC3G GPR135 C5 ATIC HCAR1 MUC6 CD244 PLXNC1 CDK8 TNFSF13 ACP3 PGGT1B GPBAR1 TPBG KCNK13 ADGRL1 GYPA PRKD1 SULT2B1 HSD17B11 FKBP1B IMPA2 MAP2K2 OCLN SDC2 IL17RC MPL DSTYK CHGB KLHL35 MAP2K4 PSMA2 PRKCI PSMG3 SLC7A5 HABP4 TNFRSF14 RPS6KA2 ZP3 CD1A FER CMKLR1 CES1 PIK3CD DHRS12 CCND3 GGT7 ABHD12 TRAP1 CTSS LAG3 NIM1K ASIC1 ANGPTL6 LAMB2 CA6 CDK20 SLPI CXCL8 GSTO1 SPINK2 PRTN3 CD22 EPHB1 KCNC3 LRRC4B GGT1 CNDP1 ADM MAP4K4 TPP1 THBD RNASEH1 KIR2DS4 MVD SIGLEC7 KHK PPIL1 CDKL3 KIR2DL1 ADGRE3 CDC25B GPR162 GLO1 HLA-A APOA2 GLP1R GLB1 NEK9 MATN2 SELENOP FCER2 TNFRSF10C LGALS3BP KCNH8 MMP19 CHST8 CAMK1 LAMP3 GALC C4B CDK11A SUCNR1 FGR PLSCR1 MPI HCAR3 HILPDA MBTPS1 KCNJ12 KLHL6 MAN1B1 THBS2 MUC1 GRM2 SQLE PSMA4 FKBP7 KCNC4 TNKS2 ERBIN HEXA PLA2G2C NRG1 CD44 ALCAM CHEK2 BIRC3 CYP17A1 JAML RNASE6 EPHA10 DYRK1A SCGB1C1 ERP44 KCNG2 IGF2R DCT PLA2G6 HLA-B SNRK ADAMTS2 PI3 KCNK7 SERPINE1 KCNT1 COL26A1 IL21R UGT2B11 ILK CHI3L1 CDK9 SMPD2 ADRB2 CDC42BPA TUBG2 CD14 GP1BA C1QC PSENEN PTGDR CACNG6 LILRB4 CHEK1 CCND2 ULK2 GYPE TARS1 IL33R ENGASE MGLL OLFML2A NPPA STK35 ADHFE1 GRIK4 CORIN MAPK1 JUN CYP4B1 PDE4A INHBB EIF2AK4 CD28 IL4 CCDC3 STK38 IL18 TIMP3 BAMBI LGR6 P2RY13 NEK3 SLC16A1 SIRPG DAGLA PRKCH IFNAR1 XCL1 CCL23 GFM2 CD83 TGFBR1 IDO1 EGF ABCB4 EPHB3 H4C12 GBA2 KLRD1 LAD1 GPR20 CTLA4 P2RY1 PTPN2 UCHL3 STAT3 PTPN1 GNS PPIH JAK3 HSD17B1 P2RX6 GCK HBEGF ITGA2 ABCB8 BPI PARM1 EIF2AK1 SLC12A2 FSTL3 ITPR2 TYMP CTSC ORM1 DDOST TSPO MYLK4 SRD5A1 TGFBR3 L3MBTL1 LCN8 SLC41A2 ECM1 TRPV5 SLC5A11 ELANE GANC MAST4 HCAR2 HTRA1 PLSCR3 NAPSA SRGN TNFSF8 MAPKAPK3 CD72 ABCC2 CYP2U1 ATP2B4 CHST2 ENG TGFA MAG FGFR2 CTBS MTOR GGPS1 EPHB2 CCRL2 EFTUD2 CEL LRG1 ITGA4 MAP3K10 TEC PLAUR PROZ H3C2 CD200 EGLN2 CELSR3 MAST2 DRAXIN TNFRSF4 LMCD1 OPN1SW IL2RA GPR141 CACNA1D TRPV4 CTSZ GUCY2D KDM1A LILRA4 DKK3 DUT MAPK7 TNFRSF10A HTR3B LIPH GBA1 CSNK1A1 IFNG PPARA CAPNS1 ERAP1 NCEH1 CD55 RPS6KB1 KCNK17 LIMK2 NRXN1 FDFT1 ERCC5 MUC4 HYAL3 QSOX2 WDR5 TGFBR2 PDGFD NOTCH2 CYP4F3 ACRBP ENC1 MAP4K2 PLK1 WNT10A CHST10 CASP9 ITIH4 MMRN2 LAMA5 MFNG PCSK6 PSEN2 HAGH COL23A1 PDGFA ANG GPR65 CRISP2 MLKL STK25 P4HTM VASH1 LAMA2 VN1R1 KCNK6 SIGLEC9 TUB PIP4K2B MMP15 CCL8 AGER NOG TYMS CEACAM3 KAT2B WNT16 CCL3L3 MYLK CACNA2D4 ENPP2 PMP22 SRC QPCT TLK1 SLC5A2 ST3GAL3 TPSD1 DPP4 P2RY14 MYDGF HCK SEMA4D SERPINB9 GNPTG CDK17 RAB35 ENPP1 TRPC6 BMP4 KCNJ10 TREM1 PDE8A ITPR3 RNASE1 S100A8 GSTM4 EREG APH1A IL12RB1 PAK6 PLBD1 CCND1 CES2 CR1L GCLC KIR3DL2 HPD TLR4 COL24A1 ITGAD TTL PF4V1 MMP24 MCHR1 CD300A PRKCD CD86 COL7A1 AZIN1 FAM3B ITGA6 TK2 TUBB4A PDCD4 UBE2N ALOX5AP SIRT1 STK17B DNMT3B FBN2 NAXE PCYOX1L DNPEP LEAP2 EPHA1 TXNDC12 CD2 CHST12 CAD PRKAB1 CHST11 CASP3 CYP2J2 SFRP1 TCN2 IL17D CD320 CHRNB2 SCGB3A2 SYK ESR2 BRPF3 NECTIN2 LAIR1 CD3D IL32 FNTB MAPK8 ITK PRLR DYRK4 KCNG1 TXNRD1 PIP4K2C COL6A1 BRSK1 VCAN CTSL YWHAG AXIN2 USP7 CDK10 NEU1 RIOK1 PTGFRN FMO5 NAT1 SLC22A17 KLRC2 CYP2C8 SLC6A6 HGF BTN3A2 KDM4C SLC18A1 GRN EDAR PRKG1 PROK2 CD164 TNFRSF10D IMPG2 STYK1 AMPD3 HIPK1 CTRC CHI3L2 NR2C1 DHRS4 TNFSF13B PRG4 THBS3 CSNK1A1L TRPV2 PRSS33 SLC39A6 UTP11 SERPINB8 CD226 PTGES BPHL ATP2A1 PROS1 SERPINF2 PDE7A ABCC4 HDAC10 FKBP15 CASP6 IRAK2 SLCO3A1 PNMT CD96 RAD51 GPC2 LILRA2 F2RL1 CYP11A1 ROR2 ABAT TNFAIP6 GPR25 GPR35 SV2A DNASE1L3 CREG1 FKBP2 PTPRN FKBP1A CCNA1 NOTCH1 TCN1 SARAF STAT1 UCHL1 IMPDH2 PDK1 SEMA6B MGAM VDR TNFSF4 PKD2L2 ANXA1 FLT1 TUBB PLBD2 SLC12A6 TG EFEMP2 COL5A1 KCNMA1 IGFBP3 ALOX12 TNFRSF21 SLC15A2 VKORC1 CYTL1 MAP3K3 CDH1 H4C8 KLHL9 NR4A2 SIGLEC6 CSNK1D CNTNAP3 SDR42E1 SLC22A15 KCNJ15 NOTCH4 MASTL CD34 MGAT4A IFIT1 NISCH MMP28 CDK7 OXTR H1-0 LTB FPR3 MCOLN1 CA11 ULBP2 NEK10 PTGIR KLHL23 NLRP3 MCL1 IL6ST COL18A1 LPAR5 CDK5R1 PIK3C2B PAK2 PLD1 THRA CSNK1G2 LY75 SERPINA1 GRK3 SLC22A1 PLA2G15 TNFSF14 DPP7 SERPING1 IARS1 HSPG2 CD3E CTNNB1 CD5 PRR29 EGLN1 CD79B SLC6A12 ENPP5 TPMT COL17A1 AMD1 CELSR2 FFAR4 VSIG2 CD1B GRIN3A RCE1 POLB ALDH9A1 AGRN SIGLEC11 PRADC1 SELP FUCA1 FGFBP2 ACP2 RXRA ROR1 CSF3R SLC12A7 TAFA1 WNK2 NR2C2 ADORA2B MITF PTK2 PDE6D CAMK1D CTSB CAMKK2 KLHL7 HSP90AB1 MAP3K11 CDK15 CHST13 PSMB4 KLHL20 GSN CRY2 LIPC TNNC1 VKORC1L1 FOLR3 HS3ST1 NDFIP1 CD209 CCR10 TIMP2 AHR FCRL5 ADAMTS5 CLCN2 ACP1 CRTAP TFF3 CTSF PKN3 COQ8A PSMA6 ITGAE ALDH16A1 CCNE1 MAN2B1 BCAT1 AGPAT2 COL15A1 IL6 COPA CYP46A1 CPXM1 DLD CD151 ANGPT2 HTR6 CYB5R3 CCN2 PIM1 LRP1 CDKN1A WNT10B S1PR2 STIM2 CD101 MASP2 STAT5A CTSH COMT LMAN1 OLFM4 PRSS1 LRRK2 IGSF11 BCR CR2 SLC2A1 HSP90AA1 DEFA4 CACNB2 F5 CSNK1G1 LGALS3 IL20RB CD207 KARS1 MAP3K13 TMEM9B GABRR2 FCGR1A RHCE NUP62 ADAMDEC1 DOT1L MOK FGFR1 SEMG1 AKR1B1 GDF9 ARSA STK36 IL1R1 MBNL1 CRTAM NR1D2 CHID1 MAK CACNA1I TM2D1 ULK1 SMAD3 KLRC1 TIE1 AURKC HPGD IL27 SLC5A9 MAPKAPK2 SERPINE2 TXNRD2 TXNRD3 CYP1B1 CEACAM6 CHSY1 SFN BCL2 IL10RB PPME1 SLCO4A1 RB1 STK11 MTAP APOD LILRB5 AEBP1 DYRK1B FKTN GUSB RET TAF1A IKBKE FGF17 CYP4F22 PCOLCE IL17RB HCN3 SMO HTT TWSG1 AGRP HRAS PPIF SLC12A3 FKBP4 ALOX15 CRB2 ACP5 KRT18 PTK2B FCGR3A PGD C1QTNF6 SSR1 HTRA4 NR1I2 HLA-DPA1 CDC7 ULK3
Column: 12884_2024_7077_MOESM1_ESM.xlsx-Table_S1-Table_S1_Instrumental_variables_used_in_MR_analysis_of_the_association_between_druggable_genes_and_HG_based_on_Finngen_study; 12884_2024_7077_MOESM1_ESM.xlsx-Table_S2-Table_S2_Full_result_of_MR_estimates_for_the_association_between_druggable_genes_and_HG_based_on_Finngen_study

Paper: PMC11668092
